Paper: PMC6718416 (part 3 of 3)
Source: Rummagene, which extracts columns of genes from supplementary tables. Genes are given as human symbols even where the study used another organism, and not in the table's order.

Column: 41467_2019_11721_MOESM3_ESM.xlsx-LTED_CD44L-Unnamed_0
Caption: cells, we carried out sorting driven, scRNA-seq of CD44-GFP luminal breast cancer cells. About **1**  Supplementary Data 1
Genes (409): ABCC5, ACLY, ACTG1, AGPAT2, AGR2, AKR1A1, ALDH3B2, ANAPC11, ANAPC13, AP4E1, AR, ARF1, ARL4A, ARL6IP4, ARLN, ARMCX6, ARPP19, ASS1, ATF4, ATOSA, ATP5MC2, ATP6AP1, ATP6V1G1, BAG1, BAMBI, BASP1, BBC3, BCAS3, BLOC1S4, BRK1, BTG1, BZW2, C1orf122, CCNI, CD24, CDK2AP2, CDKN1A, CDV3, CEBPB, CEBPG, CEP15, CETN2, CHLSN, CHPF, CHURC1, CIRBP, CNBP, CNIH1, COA4, COL9A3, COPS9, COX14, COX6C, COX7A2L, COXFA4, CRABP2, CSDE1, CSRP1, CST3, CTSD, CXCR4, CYSTM1, DAP, DDIT3, DDIT4, DDR1, DDT, DHCR24, DHCR7, DMKN, DNAJC4, DSTN, DTWD1, DUSP4, EDN1, EEF1A1, EEF1A2, EEF2, EGLN2, EIF1, EIF2S2, EIF3F, EIF3H, EIF3L, EIF4B, EIF4EBP1, ELP2, EMD, ENPP1, ENSA, EOLA1, EOLA2, ERG28, ERGIC1, ERGIC3, ERP29, ESR1, ESRP1, FADS1, FAM120AOS, FAM177A1, FAM227B, FAM3A, FAM50A, FASN, FKBP2, FKBP8, FLNA, FLOT1, FTH1, FTL, FUNDC2, FUT8, GABPB1, GDAP1, GDF15, GGCT, GNAS, GNB5, GPR160, GRINA, GRN, H1-2, H2AC25, H2BC21, H2BC5, HAX1, HEBP1, HERPUD1, HES1, HES6, HIGD2A, HMGCS1, HMGN1, HSCB, HSF1, ICA1, ID1, ID2, ID3, IDI1, IER3, IER5, IGBP1, IGFBP2, IGFBP4, INSIG1, IRAK1, IRF2BP2, IRS2, IRX3, ISG20, JTB, KLF6, KLHDC2, KRT10, LAMTOR1, LDLRAD4, LEO1, LITAF, LMNTD1, LSM10, LSS, LTAP1, LYSMD2, MALSU1, MAN1A2, MAP1LC3B, MAP2K2, MAPK6, MARCKS, MAZ, MB, MCRIP1, METTL9, MGST1, MID1IP1, MIF4GD, MIOS, MRFAP1, MTDH, MTHFD2, MVD, MXD4, MYO5A, MYO5C, NAA10, NACA2, NAP1L1, NBDY, NBEAL1, NCOA3, NEU1, NFKBIA, NHSL2, NMD3, NME4, NOP10, NOP53, NPC2, NPDC1, NR3C1, NR4A1, NR4A2, NUCB2, NUDT14, NUPR1, OPTN, OXLD1, P4HB, PABPC1, PAIP1, PCK2, PDCD2, PERP, PFDN5, PHF14, PHGDH, PHLDA3, PIGBOS1, PIGP, PLAAT3, PLEKHF2, PLPP2, PNRC1, POLR1D, POLR3GL, PPDPF, PRDX5, PREX1, PRR13, PRR15, PRSS8, PRXL2A, PTEN, PTGER4, PTP4A1, PTP4A2, PYCR1, RAB25, RAB39B, RAB4A, RABAC1, RACK1, RASD1, RBCK1, RBMX2, RDH11, RHOC, RHOV, RNF11, RNF139, RNF187, RNF43, RNF7, RPL10, RPL10A, RPL12, RPL13A, RPL14, RPL15, RPL18, RPL18A, RPL19, RPL21, RPL22, RPL23, RPL23A, RPL27A, RPL28, RPL29, RPL3, RPL30, RPL31, RPL32, RPL34, RPL36A, RPL36AL, RPL37, RPL39, RPL4, RPL5, RPL6, RPL7, RPL9, RPLP0, RPLP1, RPS11, RPS13, RPS15, RPS16, RPS17, RPS19, RPS2, RPS20, RPS23, RPS25, RPS29, RPS3, RPS3A, RPS4X, RPS6, RPS8, RPS9, RPSA, RSL24D1, RTL8A, RTL8C, RTRAF, S100P, SAT1, SCAND1, SCD, SELENOM, SELENOP, SEMA3C, SERF2, SERP1, SERPINB6, SESN2, SETD5, SGCG, SH3BGRL, SHMT2, SIAH2, SLC25A1, SLC25A6, SLC38A1, SLC38A2, SLC39A4, SLC39A6, SLC75A1, SLC7A11, SMDT1, SMIM20, SMIM26, SMIM29, SPDEF, SPPL2A, SPTSSA, SPTSSB, SQLE, SQSTM1, SRP14, SSR2, SSR4, ST3GAL1, STARD10, STX5, SULF2, SURF1, SWI5, TADA3, TAX1BP1, TCEAL4, TENT5A, TFF1, TFPT, TIMM9, TIPIN, TMED3, TMEM106B, TMEM106C, TMEM125, TMEM179B, TMEM219, TMEM230, TMOD2, TMOD3, TMSB4X, TOMM20, TOMM7, TPD52, TPT1, TRIB3, TRIM7, TRIR, TRPM7, TSC22D1, TSC22D3, TSPAN13, TSPO, TTC3, UBXN1, UCP2, UFC1, UQCRB, UQCRHL, USF2, USP32, USP8, VAT1, VTI1B, WARS1, WBP2, WDR72, WDR83OS, WFDC2, XBP1, XIAP, ZBED11, ZDHHC4, ZFAND1, ZNF467, ZNF580, ZNF581, ZNF703, ZNF706, ZNF90

Column: 41467_2019_11721_MOESM3_ESM.xlsx-CD44H_CD44L-Unnamed_0
Caption: cells, we carried out sorting driven, scRNA-seq of CD44-GFP luminal breast cancer cells. About **1**  Supplementary Data 1
Genes (49): AGPAT2, APPBP2, BTF3, CD24, CSDE1, EEF1A1, EEF1B2, EEF2, EIF3E, EIF4A2, FES, FTH1, HMGN1, HNRNPA1, LGALS3, MARCKSL1, MDK, NOP53, PABPC1, PHPT1, PPDPF, RAC1, RPL10A, RPL13, RPL13A, RPL21, RPL29, RPL3, RPL5, RPL6, RPL7, RPL7A, RPL8, RPL9, RPLP0, RPS24, RPS3, RPS3A, RPS4X, RPS6, SEPTIN7, SPTSSB, SULF2, TACSTD2, TATDN1, TMSB4X, TPT1, YBX1, ZFP36L1

Column: 41467_2019_11721_MOESM3_ESM.xlsx-CD44L_CD44H-Unnamed_0
Caption: cells, we carried out sorting driven, scRNA-seq of CD44-GFP luminal breast cancer cells. About **1**  Supplementary Data 1
Genes (150): ALYREF, AREG, ATOX1, ATP5F1E, ATP5IF1, ATP5MC1, ATP5MC3, ATP5ME, ATP5MF, ATP5MG, ATP5MJ, ATP5MK, ATP5PF, BLVRB, BOLA3, C1QBP, CACYBP, CDV3, CKS1B, CLDN7, COMMD6, COPS9, COX17, COX20, COX5B, COX6B1, COX6C, COX7A2, COX7B, COX7C, COX8A, DBI, DCPH1, DCXR, DDX18, DPM3, EIF2S2, EIF6, ELOB, ELP5, EMC6, F12, FAU, FDFT1, H4C3, HNRNPAB, ITGAE, JPT1, KRTCAP2, LAGE3, LGALS1, LSM7, MGST3, MOCS2, MRPL33, MRPL52, MRPL57, MRPS18C, MRPS21, MRPS23, MT1X, MT2A, MTLN, MZT2B, NAA38, NDUFA1, NDUFA2, NDUFA3, NDUFB1, NDUFB2, NDUFB4, NDUFC1, NDUFS6, NDUFV3, NHERF1, NICOL1, OST4, PA2G4, PFDN2, PFN1, PKIB, POLR2I, POLR2L, PRDX6, PREX1, PSMA7, PSMB6, RANGRF, RBX1, RHOB, ROMO1, RPL26, RPL31, RPL32, RPL34, RPL35, RPL35A, RPL36, RPL37, RPL37A, RPL38, RPL39, RPL41, RPLP2, RPS15, RPS15A, RPS17, RPS21, RPS26, RPS27, RPS27A, RPS28, RPS29, RPS7, S100A13, S100A14, S100A6, SEC61B, SEC61G, SEC62, SERF2, SLC3A2, SLC7A5, SLIRP, SNRPA1, SNRPB2, SNRPD2, SNRPE, SNRPF, SNRPG, SON, SPDEF, SYNGR2, TIMCC, TIMM10, TIMM8B, TMA7, TMEM256, TMEM258, TOMM5, TOMM7, TOP1, TRMT112, TXN, TXNDC17, UBL5, UFM1, UQCR10, UQCR11, UQCRQ

Column: 41467_2019_11721_MOESM6_ESM.xlsx-preAdapted_SWNE_up-Unnamed_0
Caption: T**4**  Supplementary Data 4
Genes (610): AAMDC, ABCA12, ABCC5, ABI1, ACSS1, ACTG1, ACTR3, ADAR, ADIRF, AGPAT2, AGRN, AHNAK, ALCAM, ALDH3A2, ALDH3B2, ANXA2, ANXA6, AP1G1, AP3B1, APLP2, APOE, APP, ARF4, ARHGAP32, ARHGEF12, ARHGEF37, ARID5B, ARL4D, ARL6IP5, ARL8B, ARLN, ARMCX3, ARPC3, ARRDC1, ARSD, ASS1, ATF6, ATMIN, ATOSA, ATP1B1, ATP2B1, ATP5IF1, ATP6AP2, ATP6V0D1, ATP6V0E1, ATP6V1B2, ATP6V1G1, B2M, BACH1, BAG1, BAMBI, BCAR1, BCL2L1, BECN1, BLVRB, BNIPL, BOD1L1, BRD2, BRD3, BRD3OS, BST2, BTG1, C12orf57, C14orf132, CAB39, CALCOCO1, CALD1, CALR, CAMK2N1, CAMLG, CANT1, CANX, CAPN1, CARD19, CASP4, CCDC6, CCNG2, CCNI, CD164, CD24, CD2BP2, CD44, CD46, CD55, CD59, CD63, CD9, CDC42EP4, CDH1, CDKN1A, CDKN2B, CELF1, CERS6, CHMP2A, CHMP4B, CHMP5, CIB1, CITED2, CKB, CLDN3, CLDN4, CLDN7, CLIC1, CLIC3, CLIP1, CLTC, CLU, CNN3, CNOT12, CNOT2, CNPPD1, COA3, COMT, COPZ1, CORO1B, COX15, COXFA4, CPD, CRB3, CREB3L4, CREBBP, CRIP2, CSAD, CSNK1A1, CST3, CSTB, CTNND1, CXADR, CYBRD1, CYFIP1, DAG1, DAZAP2, DBI, DCTN2, DDB1, DDIT3, DDR1, DDX17, DDX5, DERA, DIP2C, DNAJC10, DSP, DST, DSTN, DUSP1, DUSP14, DUSP3, DVL3, DYNC1H1, DYNC1I2, EEIG1, EFEMP1, EFHC1, EFHD1, EHF, EIF1, EIF4A2, ELF3, ELF5, ENAH, ENDOV, EPN2, EPS15, ERBB2, ERBB3, ERG28, ERP29, EXOC7, F11R, FAM107B, FKBP2, FOS, FRAT2, FRS2, FTL, FUNDC1, FXYD3, GAA, GABARAPL1, GABARAPL2, GABPB1, GATA3, GATAD2B, GLUD1, GLUL, GNAQ, GNAS, GNB1, GNMT, GNS, GOLGA2, GOLGA3, GOLGB1, GPATCH2L, GPNMB, GPR107, GPR137B, GPRC5A, GRN, GSE1, GSN, GTF2I, H1-2, H2AC25, H2AC6, H2AC8, H2AJ, H2BC21, H2BC5, H3-3A, H3C10, H4C8, HAPSTR1, HCFC1R1, HDAC5, HERPUD1, HEXIM1, HGSNAT, HID1, HLA-B, HLA-C, HNRNPH2, HOXB2, HOXC10, HSP90B1, HSPA5, HSPB1, HYCC2, ID3, IER2, IFI6, IFT20, IGBP1, IGSF3, INHBB, INPPL1, IP6K2, IQGAP1, IRF2BP2, IRF2BPL, ISG20, IST1, ITGA6, ITGB1, ITM2B, JMJD1C, JUNB, JUND, JUP, KDM2A, KDM4B, KDM5B, KDM6B, KIAA1217, KLF4, KLF6, KLHL24, KRCC1, KRT18, KRT19, KRT7, KRT8, KRT80, KTN1, KYNU, LAMB2, LAMP1, LAMP2, LAMTOR2, LAPTM4A, LASP1, LEPROT, LGALS3, LIMA1, LIMK2, LITAF, LLGL2, LMNA, LMTK3, LRBA, LRRC75B, LURAP1L, MAGED2, MAN1B1, MAP1LC3B, MARCHF5, MARCHF6, MARCKSL1, MBNL2, MCCC1, MCFD2, MCL1, MEAF6, MEGF9, MGST1, MGST3, MIEN1, MIMS2, MINDY1, MISP, MMP24OS, MPHOSPH6, MPZL1, MPZL3, MRFAP1, MSI2, MUC1, MXD4, MYH9, MYL12A, MYL12B, MYL6, MYLIP, MYO1B, MYO6, NAALADL2, NBDY, NBR1, NCKAP1, NCOA3, NDFIP1, NDUFB4, NDUFB7, NEBL, NECTIN4, NFAT5, NFIC, NHSL3, NINJ1, NME3, NMRAL1, NOP10, NOTCH2, NOTCH3, NPDC1, NPEPPS, NPLOC4, NRBP1, NUDT4, NUMA1, NUPR1, OAZ2, OCIAD1, OGA, ORMDL2, OS9, OSBPL2, OSBPL9, OSTC, OTUB1, OXSR1, P4HB, PAK2, PALLD, PAWR, PBX1, PBXIP1, PCF11, PCYOX1, PCYT1A, PDCD6, PDCD6IP, PDE4DIP, PDIA3, PEBP1, PERP, PEX16, PFDN5, PGRMC2, PHF14, PHPT1, PIEZO1, PIGP, PINK1, PIP, PJA2, PKM, PLAAT3, PLCB4, PLEC, PLEKHF2, PLK2, PLXNB2, PMEPA1, PNPLA4, PNRC1, PPFIA1, PPIB, PPP2R1A, PPP6C, PPT1, PRDX1, PRDX5, PRKAR1A, PRRC1, PRRC2B, PRSS22, PSAP, PTK6, PTPA, PTPN14, PTPRF, PTTG1IP, PXDN, PXMP4, PXN, PYGB, PYM1, QPRT, RAB11A, RAB11FIP1, RAB11FIP4, RAB14, RAB1A, RAB27B, RAB3D, RAB5B, RAB5C, RAB6A, RAB9A, RABAC1, RAC1, RAD23B, RBM47, RCOR3, REEP5, REST, RETREG3, RGL2, RHOB, RHOBTB3, RHOC, RHOV, RNF103, RNF11, RNF114, RNF213, RPS27L, RRAGC, RTN3, RTN4, S100A10, S100A11, S100A4, S100A6, S100A9, SARAF, SAT1, SC5D, SCAND1, SCARB2, SCOC, SCYL2, SDF2, SEC16A, SEC22B, SEC31A, SEC61A1, SEC62, SEL1L, SELENOM, SELENOP, SELENOS, SERF2, SETD7, SEZ6L2, SF3B1, SH3BGRL, SH3BGRL3, SH3GLB2, SIDT2, SKAP2, SKP1, SLC11A2, SLC25A29, SLC35E2B, SLC38A1, SLC38A10, SLC39A1, SLC39A6, SLC3A2, SLC40A1, SLC44A1, SMIM14, SMIM26, SMIM29, SNX19, SOD3, SORT1, SOX13, SOX4, SPIN1, SPINT1, SPINT2, SPOP, SPOPL, SPTAN1, SPTLC2, SPTSSA, SQSTM1, SREBF2, SRP14, STAT3, STOM, STX16, STX3, SUCO, SUN1, SURF4, SUSD6, SWSAP1, SYF2, TACSTD2, TAOK3, TAPBP, TBC1D20, TBC1D9, TC2N, TCAF1, TERF2IP, TGIF1, TM2D1, TM9SF3, TMBIM1, TMBIM6, TMC4, TMED3, TMEM106B, TMEM127, TMEM132A, TMEM134, TMEM150A, TMEM165, TMEM179B, TMEM205, TMEM263, TMEM40, TMEM45B, TMEM50B, TMEM59, TMEM80, TMEM87A, TMEM87B, TMSB10, TNFAIP1, TNFSF10, TOB1, TOR1AIP2, TP53I11, TP53INP1, TPM1, TPRG1L, TRIL, TSC22D1, TSPO, TSTD1, TTC14, TTC3, TUBA1A, TUFT1, TUG1, TXNRD1, UBC, UBE2B, UBE2E3, UBE2H, UBE2W, UBE4B, UBL3, UBL5, UBXN1, UGCG, ULK1, UQCC1, USP53, USP54, USP9X, VAMP8, VAT1, VAV3, VMP1, VPS28, WAC, WASF2, WBP1L, WDR13, WDR26, WDR83OS, YAP1, YPEL2, YPEL3, YPEL5, ZBTB42, ZBTB43, ZC3H11A, ZDHHC7, ZFAND6, ZFP36L1, ZFYVE21, ZMYM2, ZMYND8, ZNF24, ZNF385A, ZNF462, ZNF493, ZNF562, ZNF626, ZNF644, ZNF91

Column: 41467_2019_11721_MOESM6_ESM.xlsx-preAdapted_SWNE_down-Unnamed_0
Caption: T**4**  Supplementary Data 4
Genes (744): ACAT2, ACOX2, ACYP1, ADISSP, AGR2, AGR3, AHCTF1, AHCY, AIFM1, AIMP2, AKR7A2, ALYREF, AMD1, AMZ1, AMZ2, ANAPC11, ANAPC15, ANAPC5, ANAPC7, ANKRD9, ANLN, ANP32B, ANP32E, APRT, AREG, ARHGAP11A, ARL3, ARL6IP1, ARL6IP4, ARMC6, ARPC1A, ARPC1B, ASPM, ASRGL1, ATAD2, ATAD5, ATG3, ATP5MC1, ATP5MF, ATP5MJ, ATPAF1, AUP1, AURKA, AURKB, BARD1, BAZ1B, BCKDK, BCL2L12, BCL7C, BIRC5, BOD1, BOLA3, BRCA1, BRI3BP, BRIX1, BUD23, C12orf75, C1QBP, C1orf21, C21orf58, C8orf33, C9orf40, CACYBP, CBX3, CBX5, CCDC124, CCDC14, CCDC167, CCDC34, CCDC85B, CCDC86, CCHCR1, CCM2, CCNA2, CCNB1, CCNB2, CCND3, CCNF, CCNO, CCP110, CCT5, CCT6A, CCT7, CDC20, CDC25B, CDC6, CDCA3, CDCA4, CDCA5, CDCA7L, CDCA8, CDK1, CDK16, CDKN2C, CDKN2D, CDKN3, CDT1, CDV3, CENPA, CENPE, CENPF, CENPH, CENPK, CENPM, CENPN, CENPU, CENPW, CEP15, CEP55, CGREF1, CHCHD2, CHEK1, CHPT1, CHRAC1, CHRNA5, CIAO2A, CINP, CISD1, CISD3, CIT, CKLF, CKS1B, CKS2, CLN6, CLPP, CLTB, CMC2, CMSS1, CNBP, CNIH1, CNIH2, CNOT7, COMMD4, COMMD5, COMTD1, COPRS, COQ6, COX17, COX20, COX7B, COX8A, CRLS1, CSE1L, CSKMT, CTDNEP1, CTNNAL1, CUEDC2, CXCL12, CYC1, CYCS, CYP1B1, DBF4, DCAF13, DCUN1D5, DDX46, DDX50, DEK, DEPDC1, DHFR, DHTKD1, DKC1, DLGAP5, DNAJC9, DNMT1, DNPH1, DOK7, DR1, DRAP1, DSCC1, DTD1, DTYMK, DUS1L, DUT, DYNC2I2, DYNLT2B, E2F1, EBP, EBPL, ECE2, ECHS1, ECT2, EEF1B2, EI24, EIF2B1, EIF2D, EIF3E, EIF3H, EIF3I, EIF3K, EIF4EBP1, EPN1, ERI3, ESR1, ETNK2, EZH2, FADD, FAM111B, FAM216A, FANCD2, FANCI, FBL, FBXO5, FDFT1, FDPS, FEN1, FHL2, FKBP4, FLAD1, FOXM1, FUS, GAS2L3, GAS6, GCSH, GGH, GINS1, GINS2, GLO1, GLRX3, GLRX5, GMNN, GNG11, GOT1, GPAA1, GPATCH4, GPN3, GRK6, GSTO1, GSTO2, GTF3A, GTF3C6, GTPBP4, GTSE1, H2AX, H2AZ1, H2AZ2, H4C3, HAT1, HAX1, HCCS, HDGF, HELLS, HIGD1A, HIKESHI, HINT1, HIRIP3, HMBS, HMGA1, HMGB1, HMGB2, HMGN1, HMGN2, HMGN3, HMMR, HNRNPA1, HNRNPA2B1, HNRNPAB, HRAS, HSPA14, HSPBP1, HSPD1, ICAM3, IFRD2, IGFBP4, IMMP1L, IMPA2, IMPDH2, INO80E, IPO7, ISOC2, ISYNA1, ITGAE, JPT1, JTB, KARS1, KAT2A, KCNS3, KCTD6, KIF11, KIF20A, KIF20B, KIF23, KIF4A, KIFC1, KLHDC3, KNSTRN, KPNA2, KPNB1, LAGE3, LETM1, LIMS1, LIN28A, LMNB1, LMNB2, LRR1, LRRC45, LRRC59, LRRCC1, LSM2, LSM3, LSM4, LSM5, LSM6, LY6E, LYAR, MACROH2A1, MAD2L1, MAGOHB, MAPK13, MCM10, MCM2, MCM3, MCM4, MCM5, MCRIP2, MEA1, MELK, MGAT2, MICOS10, MIS18A, MKI67, MKKS, MND1, MOCS2, MPC1, MPP7, MRM2, MRPL11, MRPL12, MRPL14, MRPL16, MRPL17, MRPL18, MRPL24, MRPL3, MRPL37, MRPL4, MRPL42, MRPL43, MRPL57, MRPS16, MRPS25, MRPS7, MT2A, MTDH, MYBL1, MYBL2, MYCBP, MYO19, MZT1, MZT2A, MZT2B, NAA10, NAA20, NABP2, NASP, NAXE, NBL1, NCAPD3, NCAPG, NCAPH2, NDUFA2, NDUFAF4, NDUFB8, NDUFC1, NDUFS6, NDUFS8, NEK2, NELFE, NFATC2IP, NHP2, NME1, NME4, NMU, NOLC1, NOP56, NOP58, NPM3, NRGN, NSD2, NSMCE4A, NT5C3B, NT5DC2, NTAQ1, NUBP2, NUCKS1, NUDC, NUDCD2, NUDT1, NUF2, NUP107, NUP62, NUSAP1, NXT1, OGFRL1, OIP5, OLFML3, ORAI1, ORC6, OXA1L, PA2G4, PAICS, PAK4, PARL, PARP1, PARPBP, PAXX, PBK, PCLAF, PCNA, PCNP, PDAP1, PDCD5, PDHA1, PDZD11, PDZK1, PEMT, PET117, PGAM1, PGAM5, PGAP2, PGP, PHB1, PHF19, PHGDH, PIF1, PIGBOS1, PITX1, PKMYT1, PLK1, PLP2, PMF1, PNN, POC1A, POLD2, POLR2E, POLR2L, POLR3K, POMGNT2, POP7, PPIF, PPP1CC, PPP1R14B, PRADC1, PRC1, PRDX3, PRELID1, PRELID3B, PREX1, PRIM1, PRKRA, PRPF38B, PRPS2, PRR11, PSMB6, PSMC3, PSMC3IP, PTBP1, PTDSS1, PTGER3, PTGES2, PTMA, PTPMT1, PTTG1, PXMP2, RACGAP1, RACK1, RAD21, RAD23A, RAD51C, RALY, RAN, RANBP1, RAPGEFL1, RBBP7, RBIS, RBMX, RCCD1, RECQL, RECQL4, REEP4, RERG, RFC1, RFC2, RFC4, RFC5, RHEB, RHNO1, RHOD, RIF1, RITA1, RMI2, RNASEH1, RNASEH2A, RNASEH2B, RNASEH2C, RNF26, RNPS1, RPA3, RPL10, RPL11, RPL12, RPL13, RPL13A, RPL14, RPL15, RPL18, RPL18A, RPL19, RPL21, RPL23A, RPL24, RPL27, RPL27A, RPL28, RPL29, RPL3, RPL30, RPL31, RPL32, RPL35, RPL35A, RPL36, RPL36A, RPL37, RPL37A, RPL39, RPL39L, RPL41, RPL5, RPL6, RPL7, RPL7A, RPL8, RPL9, RPLP0, RPLP1, RPLP2, RPS10, RPS12, RPS13, RPS14, RPS15, RPS15A, RPS16, RPS17, RPS18, RPS19, RPS2, RPS20, RPS21, RPS23, RPS24, RPS25, RPS26, RPS27A, RPS28, RPS29, RPS3, RPS3A, RPS4X, RPS5, RPS6, RPS6KB2, RPS7, RPS8, RPS9, RPSA, RRM1, RRM2, RRP1B, RRP36, RRP7A, RSRC1, RSRC2, RTKN2, RUVBL1, RUVBL2, RWDD1, SAAL1, SAC3D1, SACK1D, SAPCD2, SBDS, SDF2L1, SDHAF1, SET, SETD9, SF3B5, SFXN2, SGO1, SHCBP1, SIGMAR1, SIVA1, SKA2, SLC1A5, SLC25A10, SLC25A19, SLC25A26, SLC25A3, SLC25A39, SLC25A5, SLC25A6, SLC27A5, SLC29A1, SLC2A4RG, SLC35A4, SLC35B2, SLC36A4, SLC52A2, SLF2, SMC2, SMC3, SMC4, SMIM13, SMS, SNF8, SNRNP25, SNRPA, SNRPA1, SNRPB, SNRPC, SNRPD1, SNRPE, SNRPF, SNRPG, SNX24, SNX8, SPAG5, SPATC1L, SPC24, SPC25, SPDL1, SPINK13, SQLE, SRM, SRSF1, SRSF2, SRSF3, SRSF7, SSBP4, SSRP1, SSU72, STC2, STMN1, STYX, SUCLG1, SUDS3, SUMO3, SUV39H2, SUZ12, SVIP, SYCP2, SYNGR1, TACC3, TAF3, TBC1D7, TCF19, TCOF1, TEAD4, TECR, TEDC1, TEDC2, TESMIN, TEX30, TFAM, TFDP1, TFF3, THOC7, TIMCC, TIMELESS, TIMM10, TIPRL, TK1, TMA7, TMEM106C, TMEM123, TMEM129, TMEM147, TMEM160, TMEM68, TMEM70, TMEM97, TMPO, TMUB1, TOMM40, TOMM5, TOP2A, TOPBP1, TOR3A, TPD52L1, TPGS2, TPMT, TPRKB, TPX2, TRABD, TRAP1, TRIM28, TRIP13, TRMT112, TROAP, TSEN34, TSPAN13, TSR3, TUBA1B, TUBA1C, TUBB, TUBG1, TXNL4A, TYMS, UBE2C, UBE2D2, UBE2G2, UBE2S, UBE2T, UBL4A, UHRF1, UNG, UQCC2, UQCC3, URI1, USP1, VARS1, VDAC2, VDAC3, VKORC1, VRK1, VSIG10, VTI1B, WBP11, WDR74, XTBD1, YBX1, YBX2, YDJC, ZCCHC17, ZCCHC9, ZCRB1, ZDHHC12, ZDHHC6, ZFAND1, ZMYND19, ZNF511, ZNF639, ZWINT

Column: 41467_2019_11721_MOESM4_ESM.xlsx-PIDC_Network-Gene1
Caption: networks (GRNs) from the scRNA-seq profiles of CD44high and CD44low cells, separately (Supplementary Data **2**)  Supplementary Data 2
Genes (398): ADIRF, ADNP, AGPAT2, ALYREF, AMFR, ANKRD40, ANLN, ANP32E, ANXA3, ANXA9, AREG, ARL4A, ARL6IP1, ARPC4, ARPC5L, ASCL2, ASPM, ATAD2, ATP1B1, ATP5ME, ATP5MK, ATP6V1F, ATRAID, AURKA, AURKAIP1, AURKB, B4GALT1, BAMBI, BASP1, BEX3, BFSP2, BIRC5, BMP7, BOLA1, BTF3, CALB2, CALML5, CAMK2B, CAPZA1, CBX5, CCDC34, CCN1, CCNA2, CCND1, CD164, CD24, CDC42, CDC42SE1, CDC42SE2, CDCA3, CDCA8, CDK1, CDK2AP2, CDKN1A, CDKN3, CDT1, CELSR2, CENPA, CENPE, CENPF, CEP55, CHCHD10, CHCHD3, CHP1, CKAP2, CKS1B, CKS2, CLTB, CNOT9, COX7C, COX8A, CRABP2, CREB3L4, CSNK1A1, CTNNB1, CTSD, CTTN, CYCS, CYP1B1, CYRIB, DAAM1, DBF4, DCAF7, DCP2, DCTPP1, DDIT4, DDX1, DDX46, DEGS2, DEK, DEPDC1, DHFR, DKK1, DLGAP5, DNAJC9, DNALI1, DPH3, DSP, DTYMK, DUSP1, DYNC2I2, DYNLL1, EEF1D, EGR1, EIF2S3, EIF3H, EIF4A2, EIF5A, ELF3, EMP2, ENDOG, F12, FANCD2, FES, FLNA, FOS, FOXA1, FXYD3, G2E3, GAL, GAN, GFRA1, GINS2, GLTP, GOLIM4, GPRC5A, GPSM2, GREB1, H1-10, H2AC20, H2AC25, H2AC6, H2AJ, H2AX, H3-3B, H4C3, HELLS, HES4, HINT1, HLA-C, HMG20B, HMGB2, HMGB3, HMGN3, HMMR, HNMT, HNRNPA3, HNRNPH1, HNRNPU, HSPH1, ID1, ID2, ID3, IDH2, IER3, IGFBP2, IGFBP4, IGFBP5, IL20, IL24, INSIG1, IRX3, ISG15, ITGAV, ITGB1, JPT1, JUN, JUNB, KCTD3, KDELR2, KDM5B, KIF14, KIF20A, KIF20B, KIF23, KIF2A, KIF2C, KIF5B, KMT5A, KNSTRN, KRT7, KRT80, LAPTM4B, LETM1, LGALS3, LRRC59, LSM12, LSM5, LY6E, LYAR, MAD1L1, MARCHF6, MARCKS, MARCKSL1, MDK, MDM4, METTL5, MGP, MKI67, MLPH, MOCS2, MRPL33, MRPL41, MRPS12, MT1X, MT2A, MXD3, MZT1, NAA10, NACA, NAP1L1, NDUFV3, NEK2, NFKBIA, NHERF1, NHERF2, NMD3, NPDC1, NPM3, NPY1R, NT5DC2, NTMT1, NUCKS1, NUF2, NUP155, NUSAP1, OCIAD2, OSTF1, PALLD, PCLAF, PCP4, PCSK1N, PDCD7, PDGFA, PDLIM7, PDXK, PDZK1, PERP, PHF14, PHF19, PHLDA2, PHLDA3, PIF1, PIMREG, PKIB, PLK1, PLSCR1, PMEPA1, POLE3, POLR2L, PPID, PPM1G, PPP1CB, PPP3CA, PRC1, PREX1, PRR11, PRSS23, PSRC1, PTMA, PTPRS, PTTG1, PYCARD, R3HDM2, RAB32, RAC1, RAD21, RALA, RCN1, RHEB, RHOB, RHOBTB3, RHOC, RHOD, RNF26, RNF5, RNFT1, RP9, RPL14, RPL15, RPL18, RPL19, RPL21, RPL22, RPL22L1, RPL23, RPL24, RPL27, RPL35, RPL35A, RPL39, RPL4, RPL5, RPL7, RPL8, RPL9, RPS15, RPS24, RPS25, RPS26, RPS27A, RPS27L, RPS7, RPS9, RSRC1, RTN4, RUSC1, S100A14, S100A16, S100A6, S100A7, S100A9, SACK1D, SAT1, SDC4, SDF2L1, SEC22B, SEC61B, SEPTIN11, SET, SETD5, SFPQ, SFXN1, SGO2, SH3BGRL, SIAH2, SIVA1, SKA2, SLC26A2, SLC35F6, SLC39A6, SLC66A3, SMC4, SMIM14, SMIM30, SNRPG, SOD2, SOX4, SPC24, SPDEF, SPTSSB, SRM, SRP19, SRSF6, STARD10, SUMF2, SUMO2, SYNGR2, SYT12, TACSTD2, TCERG1, TDG, TFAP2C, TFF3, TFPT, TMED4, TMEM64, TMPO, TNFRSF12A, TOB1, TOMM7, TOP2A, TOR1AIP2, TP53, TP53I3, TPBG, TPD52L1, TPM1, TPM3, TPX2, TRA2A, TRIM59, TROAP, TRPS1, TSPAN13, TSPYL1, TSTD1, TTC1, TTC39A, TUBD1, TXNIP, UBE2C, UBE2S, UBL3, UNC119, UNG, UQCRQ, USP1, VAMP8, VMA21, WTAP, XBP1, YTHDF2, YWHAE, ZC3H11A, ZFP36L1, ZFP36L2, ZNF217

Column: 41467_2019_11721_MOESM4_ESM.xlsx-PIDC_Network-Gene2
Caption: networks (GRNs) from the scRNA-seq profiles of CD44high and CD44low cells, separately (Supplementary Data **2**)  Supplementary Data 2
Genes (369): ACTG1, ADIRF, ADNP, AMFR, ANAPC11, ANAPC5, ANKRD40, ANLN, ANP32E, AREG, ARHGDIA, ARL6IP1, ARPC4, ASPM, ATAD2, ATP1B1, ATP5MC1, ATP5MG, ATP5MK, ATP6V0E1, AURKA, AURKB, B4GALT1, BAMBI, BASP1, BAX, BCL2L11, BID, BIRC5, BMP7, BNIP3, BRI3BP, BRIP1, BRMS1, BTF3, CALB2, CALML5, CALR, CAMK2B, CAPZA1, CARHSP1, CBX3, CBX6, CCDC124, CCDC34, CCN1, CCNA2, CCND1, CCNF, CD24, CDC42SE1, CDC42SE2, CDC5L, CDCA3, CDCA8, CDKN1A, CDKN3, CDT1, CEBPB, CENPA, CENPE, CENPF, CENPN, CEP55, CHCHD10, CHCHD2, CHP1, CKAP2, CKB, CKS1B, CKS2, CLDN4, CNOT9, COMMD7, COX11, COX8A, CRABP2, CREB3L4, CRELD2, CSNK1A1, CSTB, CTNNB1, CTSD, CTTN, CYCS, CYP1B1, DAAM1, DBF4, DCAF7, DDIT4, DEGS2, DEPDC1, DKK1, DLGAP5, DNAJC9, DNPH1, DSP, DUSP1, DYNLL1, EEF1D, EEF2, EGR1, EIF2S3, EIF3A, EIF5A, ELF3, EMC6, F12, FAM177A1, FANCD2, FDXR, FES, FLNA, FOS, FUNDC2, FXYD3, G2E3, GAL, GAN, GFRA1, GINS2, GOLIM4, GPRC5A, GPS1, GPSM2, GRB2, GREB1, GTSE1, H1-10, H1-3, H2AC6, H2AJ, H2AX, H2BC11, H2BC5, H3-3B, H4C3, HCFC1R1, HELLS, HINT1, HLA-B, HMG20B, HMGB2, HMGB3, HMGN3, HMMR, HNRNPA1, HNRNPA3, HNRNPH1, HNRNPU, HSPH1, ID1, ID2, IDH2, IER2, IGFBP4, IL20, IL24, INAFM1, IRX3, ISOC1, ISOC2, ITGB1, JPT1, JUNB, KDELR2, KDM5B, KIF14, KIF20A, KIF20B, KIF23, KIF5B, KLF6, KMT5A, KNSTRN, KRT7, KRT80, LAGE3, LAPTM4B, LDOC1, LETM1, LSM12, LY6E, MAD1L1, MARCHF6, MARCKS, MDK, MDM4, MGP, MKI67, MOCS2, MORF4L2, MPLKIP, MRPL41, MT1X, MT2A, MXD3, MZT1, NAA10, NAA38, NACA, NAP1L1, NDUFA2, NDUFB2, NEK2, NFKBIA, NHERF1, NHERF2, NPW, NPY1R, NUDT19, NUF2, NUP155, NUSAP1, PCLAF, PCP4, PCSK1N, PDGFA, PDZK1, PERP, PHF14, PHLDA2, PIF1, PIMREG, PKIB, PLK1, PLSCR1, PMEPA1, PNN, PNRC1, POLDIP2, POLE3, PPP1CB, PPP3CA, PRC1, PREX1, PRKDC, PRR11, PRSS23, PSRC1, PTPRS, PTRHD1, PTTG1IP, PYCARD, PYCR1, R3HDM2, RAB32, RAC1, RAD21, RBBP8, RERG, RHOBTB3, RHOD, RNASEH2C, RNF126, RNF5, RNFT1, RPL14, RPL15, RPL18, RPL19, RPL21, RPL22L1, RPL23, RPL24, RPL26, RPL27, RPL35, RPL36AL, RPL4, RPL7, RPL8, RPL9, RPS15, RPS24, RPS25, RPS26, RPS27A, RPS27L, RPS5, RPS9, RSRC1, RUSC1, S100A14, S100A16, S100A4, S100A6, S100A7, SACK1D, SAT1, SDC4, SDF2L1, SEC22B, SELENOM, SET, SETD5, SGO2, SH3BGRL, SIVA1, SKA2, SLC26A2, SLC35F6, SLC39A6, SLC7A5, SMC4, SMIM14, SOX4, SPC24, SPDEF, SPDL1, SPTSSB, SQLE, SRPK1, SRSF6, STARD10, SUMF2, SYNGR2, SYTL2, TCEAL4, TFAP2C, TFF1, TFF3, TFPT, THOC6, TMA16, TMED2, TMED4, TMEM64, TMPO, TMSB4X, TNFRSF12A, TNFRSF1A, TNNT1, TOB1, TOMM40, TOMM7, TOP2A, TOR1AIP2, TP53, TP53I13, TPD52L1, TPD52L2, TPM1, TPM4, TPX2, TRA2A, TRIM59, TROAP, TRPS1, TSPAN13, TSPYL1, TSTD1, TUBD1, TWSG1, TXNRD2, UBE2C, UBE2S, UNC119, UNG, UQCR10, UQCRQ, VMA21, VMP1, WTAP, XBP1, XRN2, YWHAE, ZFP36L1, ZNF217
